Gene lists read by software from the paper's tables and supplementary files (Rummagene). Names were converted to human gene symbols, whatever the organism studied; row order is not kept.

Genes (67): BMP15, WNT8B, FGF7, WNT2B, DLL1, WNT10B, FGF23, FGF19, FGF11, WNT5A, BMP8A, TGFB2, WNT6, RSPO3, WNT3, WNT4, BAMBI, FGF8, BMP8B, FGF14, JAG1, FGF13, WNT8A, TGFB1, RSPO2, BMP4, GDF6, FGF1, GDF5, WNT3A, FGF21, FGF12, WNT9A, FGF5, WNT9B, FGF22, FGF3, FGF2, WNT10A, FGF10, FGF6, FGF18, WNT7A, FGF20, WNT11, BMP5, WNT1, TGFB3, DLK1, BMP7, FGF4, GDF7, FGF17, DLL3, FGF9, WNT16, WNT2, BMP2, WNT7B, BMP6, FGF16, BMP3, BMP10, WNT5B, DKK1, DLL4, JAG2
Column: 41467_2023_41944_MOESM5_ESM.xlsx-Ligands-Ligands
Caption: gene group, composed of ligands from FGFs, BMPs, WNTs, NOTCH/DELTAs, and TGFbs (Supplementary Data **2**)  Supplementary Data 2

Genes (500): RPL37, PATJ, CD2AP, BAZ2B, LAMA3, SLC25A13, EIF3E, RPS26, CREB3L2, EPHA2, CACNA1B, RASSF6, WNT10A, ATF3, RIC8A, TLN2, WNT5A, NOP53, IGSF9, FLRT3, TNFRSF19, DDOST, SELENOM, CYYR1, TPRG1L, UNC5B, THOC7, HSPB8, UTRN, SSR2, HMCN1, SSX2IP, FRYL, GADD45A, TUBB6, EFEMP1, TUBB3, TIPARP, SLCO3A1, IGF2, ARHGEF10, PTPRZ1, CH25H, CYP26C1, JAG2, PGAM1, CPN1, HPGD, OPTN, PARD6G, ACTN1, DST, MSI2, CEBPD, KHDRBS3, LAMA5, DSG2, EGFR, RAP2B, PDCD4, AMOTL1, TPP1, CPZ, SPARC, ITGA4, NPC2, GRIA2, OXR1, CTNNA1, NAV2, MPZL2, FAM110C, SLC44A2, MMP13, PERP, LNX1, GDPD1, BMP2, ASPSCR1, POLR1C, HIPK2, SESN1, PLEKHA6, CTTN, RND3, CEBPB, ARHGAP12, ELL2, IGFBP5, GLTP, APLP2, LAMP2, PLA2G12A, SH3RF1, LAMP1, TLE4, PPIB, RERE, MAP3K1, DKK1, VWA1, RETREG1, PCDH7, CTNNB1, TMTC1, ACVR1, ATP2B1, MIDN, ENDOU, RHBDF2, PLXNB1, STX3, ACKR3, RBPMS, ETV4, PDGFC, TGIF1, PIK3R1, PTBP3, ARRDC4, DAG1, CPNE3, FGD6, GRN, SLC7A11, TPM1, CASP6, SIVA1, IGFBP2, MSX1, CPXM1, GNAS, PDLIM1, ID3, MEIS1, PAWR, FOSL2, LAMB3, COL14A1, RHBDF1, ARVCF, FRMD4B, CLCA2, ACTR2, AZIN2, COBLL1, NEDD9, DLX3, RAB6A, PDE4B, GALNT3, RPS20, SEMA4C, GSE1, RETSAT, KIAA1217, MYLK, ACSL4, RAB25, CYB5R4, FJX1, TXNIP, MARF1, PIM1, ETS2, PLPP3, PLTP, DOK5, WNT4, PCSK5, TRIM2, NPTN, IQGAP1, ITGB5, TBX3, CNKSR2, EDAR, TMED10, ADAMTS17, SEM1, PAK1, RPL18A, TNKS2, PDIA6, UBE2B, DSP, APP, TM2D2, DCN, LRP4, HBP1, ST14, ANAPC5, KRTCAP3, TMEM39A, MAP7D2, ING4, SEC61G, ITGA2, KCNE5, SMIM14, PAM, EMX2, NRARP, FNDC3A, FAM184A, TINAGL1, ASS1, CELSR2, CADM1, NECTIN1, BTRC, ELMO3, SP8, NR3C1, ADAMTS18, SERINC5, ZNF644, LUM, SARAF, SP6, EPCAM, TUSC3, TIAM1, IRS1, SYTL4, DLX6, TMF1, LAMC1, SNX5, ACER2, SPR, TCIM, PIK3IP1, ABCA1, RAPGEFL1, RTN4, CHMP2B, PLEKHG1, LEF1, KLHL13, PTGS1, ADIPOR1, PLA2R1, BTG2, TXNDC17, TJP2, KREMEN1, MAN2A1, DLX5, MYH9, LMOD1, CALR, GPI, KLF13, SAT1, TENT5A, SMAD6, CDH1, RPL3, GSK3B, SEMA4D, NUAK2, TMCC1, ARHGAP18, IRF1, SDC4, DAP, GATA3, LUZP1, GLOD5, USP25, SPTLC2, TP73, MAFB, CAPZA2, TFAP2A, ARHGEF16, LMO7, SFR1, SPTLC3, ADIPOR2, MGST1, ACAA2, PKM, DAZAP2, ADAMTS5, MID1, CARD9, PTN, RPS6KA1, IER5, EN1, NPNT, AKAP9, RB1CC1, AOPEP, SH3YL1, DGKA, GRIP1, GRIK1, HOOK1, BSG, EMP1, ERP29, RNPEP, FZD6, ZDHHC12, ADAMTS19, RABGAP1, RPL14, PLXNB2, SPRY1, NOTUM, FBXW7, SINHCAF, MYCL, TMEM59, PTS, CD151, RAPH1, UACA, RSPO2, F2RL1, RPS13, AXIN2, UGCG, RBBP8, TOM1L1, RNF145, CLDN3, BHLHE40, TPD52, CLDN1, VWA2, PPP3R1, FERMT1, CDC42BPB, COX7A2L, MACC1, PXDN, GLCCI1, MAP7, FREM2, HOXC13, WNT3, AKIRIN2, MPRIP, APCDD1, SPRY2, FOXN3, DUSP14, S100A11, SSR1, TBC1D14, TXNDC12, CRYBG2, PRSS35, PFN2, RASSF10, ARID3A, CNKSR1, COQ10B, STK26, ISL2, LRPAP1, EHD4, TRPM7, CANX, TMEM59L, NHSL3, GJA1, MXD4, SVIL, SPPL3, MSX2, ARAP2, TXNRD1, ELF1, PTPN14, FGF8, ZFAND5, FUT8, NME2, PAK2, DCBLD1, SACK1H, VIT, MYO6, LAMB1, TFAP2C, TRIM29, TSPAN6, ITGA6, COL1A2, SRC, KIF21A, AREG, RFLNB, ARID5B, KLHL24, TP63, AMOTL2, GJB5, BAMBI, ARL4C, SALL1, PRDM1, KANK1, TNFSF10, GALNT18, PRDM11, PRDM5, NDFIP1, PPL, ARID3B, ZC3H12A, PURA, MYLIP, GOLGB1, KRT19, ZNRF3, SNAP91, PTPRF, NEDD4, PLXNA2, PRKCSH, TSPAN13, MYL6, FABP3, GPC1, GPA33, ZDHHC20, RRBP1, VGLL4, ITGA3, TCF7, DLX2, SELENOF, PDLIM5, WNT3A, TNIP2, RPS2, ZNF385A, ARHGEF26, TTC9, PLK2, ALCAM, RPL6, ITM2B, IKZF2, SLC7A3, WLS, TNS4, ITGB6, CCDC186, FKBP9, SMAD7, SPRYD3, FGFR2, CYP26A1, LYPD6B, HSPB1, MAP2, PDGFA, CAPN2, BCAR1, KLF3, GORASP2, PLSCR1, NHERF1, SACK1B, HOXC6, P4HA1, EREG, LBH, SERPINH1, UBALD2, NET1, POSTN, SDF4, KDF1, HYAL2, PXN, OLFM4, PHLDA2, JUP, RPS3, SOCS7, AKR1A1, DUSP5, CDC42SE1, FAM162A, CCNG1, PTGER4, STC2, BNIP3, KERA, ARL4A, ETV1
Column: 41467_2023_41944_MOESM7_ESM.xlsx-AER_markers_in_multi_atlas-AER_markers
Caption: to AER cell identity across analyzed species (Fig. 1c, d; Supplementary Figs. 3 and **4**)  Supplementary Data 4

Genes (500): UNC5A, DLX2, RPS8, PRRG4, DUSP5, COQ10B, FBXO34, NUAK2, DCN, FRYL, DCXR, EEIG1, ZNF750, SEMA4D, JAG2, FRY, NMRK2, SYTL4, RASSF6, EFHD1, ABLIM3, LUM, RAB11FIP5, NKAP, GPR87, AZIN2, IER5, ARVCF, GRIN2C, PCOLCE, CLTB, TMTC1, ARHGEF10, DOCK1, FERMT1, PDLIM5, MYL6, CSDC2, EPCAM, BTG2, BTRC, ENDOU, ADAM12, SACK1F, ADAMTS2, NOS2, TNFSF10, TNS4, GIPC2, BHLHE40, RAP2B, MYH9, NECTIN4, ACSL4, DAP, PTPRZ1, RAB40B, IRF1, CTNNA1, CHST8, PNRC2, LRP4, USP54, PPIB, KLF6, TRIM29, FKBP11, TOM1L1, MIDN, ATF4, SLC44A2, ENTPD3, ARHGAP45, DUSP8, RHBDF1, COL14A1, AQP3, PTPRE, SESN1, GADD45A, SLC18A1, DNAJC27, ELK4, RBBP8NL, UTRN, EGR1, SACK1G, ACTN1, TXNIP, CPEB1, LAMA3, NR4A2, SORCS2, FAT2, BTG4, ETV4, RPL3, ADRB2, PAK1, TRIM25, CEBPD, RPS3, PKP1, PXDN, FAM3B, LRRK2, PLCD1, STK10, SEMA4C, TMEM263, NAV2, RND3, LGALS3, EDAR, GOLIM4, CH25H, ACHE, SMAD7, ANO5, ZFAND5, RPL12, DOCK8, SNTB1, TCIM, TJP3, OLFM4, COL1A1, GRHL3, KCNE5, ACTR2, KRR1, RASSF1, MID1, ST13, SDC4, PAM, IRX4, HIF1A, PPM1F, RASAL1, MFSD2A, ARHGAP18, GRIA2, KANK1, PLTP, EIF3D, MYLK, VILL, PLXNB2, TP73, TFAP2A, BLTP1, PPP3R1, WNT7B, MAP3K1, FER, ZC3H12A, PRDM5, PTGER4, NHSL3, TRIM8, CAPN2, POSTN, CTTN, KRT80, NFKB2, BAMBI, DHX32, SPTLC2, SEC61G, DST, GNL2, GALNT18, JUP, GALC, UGCG, SYTL1, MACC1, RPL23, PTPN3, P4HA1, SACK1H, LARP1B, DLX5, SSTR5, FAR1, ARAP2, SLC16A12, PATJ, UACA, ARID3A, EDN1, CNKSR1, ELOVL1, CDH1, CREM, RFLNB, RPL27A, NME2, WDR13, RPL8, SAT1, TJP2, TLN2, ANKRD22, MOB3C, PLEKHA6, VAMP1, RBM5, ARPC1B, PTBP3, CCDC3, FGF8, DSP, TH, FBXO31, TEAD1, RPS20, RIC8A, LEF1, PIM1, GOLGB1, PPFIBP2, ADAMTS5, NXPH1, SFT2D2, LAMA5, PHLDA2, INSRR, SPARC, IQGAP1, JAK1, RPS26, RETSAT, DDX4, LAMC1, OTOR, DGKA, PTK2B, PRDM1, RHBDF2, KIAA1671, PYROXD2, B3GNT9, TNIP2, PLXNB1, ATP8B1, SRC, CSF3, WNT10A, CYYR1, MSI2, SLC38A10, DAZAP2, LAMB1, TP63, ARHGAP27, F2RL1, NCKAP1, DNMBP, HAS3, FBLN7, STX3, TXNDC5, FOS, RBBP8, EMILIN2, ARHGEF16, FAM110C, KL, ZZEF1, NSA2, HSPG2, WNT3A, PLK2, SCEL, CEBPB, NET1, PDE4B, RPL7L1, AXIN2, ITGA3, HOOK1, LUZP1, MAFB, PCDH1, NTN4, SACK1C, ARL4A, CAPN1, APP, SEL1L3, TIFA, SP8, TMCC1, FREM2, BCAR1, NPTN, JARID2, MSX2, FOXN3, PLSCR1, DOT1L, CBX4, DLX3, RHOA, STK26, RPS6KA1, COQ10A, PRDM11, FAU, SELENOM, ATP13A4, SVIL, ETV1, ARID3B, UBA52, PAWR, PFKFB3, CAVIN1, ABCA1, DDX5, RPS19, LMOD1, CPNE3, ITGA6, VIT, NRARP, HEPACAM, CDC42SE1, CD82, HIC2, ABCC5, ETS2, HMCN1, VWA1, KIAA0513, MAP7, MARVELD2, CPNE1, HDLBP, SYNE3, GRIP1, RAB11FIP1, RAPGEF5, ITGB6, F2RL2, CCNL2, MKNK1, RPS13, ST14, TMEM39A, CARD9, SLC34A2, AFAP1L1, GDPD1, IRF2BP2, TRPM7, MCU, PTGS1, PDE12, PRSS35, PAK2, OPTN, LRRC1, MAP7D2, MYO6, SEC31B, ACVR1, FBXW7, ANO1, USP25, CRYBG2, EEF1D, PIPOX, ACKR3, TGFBR2, SLK, CTNND1, SACK1B, ARFGAP3, HID1, ADAMTS12, AP3B2, KERA, KIAA0232, GPR85, TRPA1, SPRYD3, SP6, RPL10A, ZNRF3, SERPINB1, ISG20L2, COBLL1, LNX1, USP31, MGST1, DENND2C, ACSBG2, ADAMTS17, CPZ, FGD6, NPNT, ATF3, NUDT2, DSG2, LIMA1, MST1R, GSE1, APLP2, GALNT3, ICA1, RPL27, LIPH, PKP2, GRIK1, TTC9, ELMO3, CTNNB1, SMARCA2, S100A11, ALCAM, ATP1A1, ARHGAP17, TNFAIP3, CYP26C1, DAPL1, AREG, ITGA2, ASPA, RPS7, PARVB, PINX1, SLC25A24, SUPT6H, CPN1, CREB3L2, RPS16, SIRT4, PPL, KCNQ1, RPS24, KRTCAP3, ADIPOR2, GLOD5, INPP5D, HCRTR2, NINJ1, EIF1B, ACVR2A, ZNF593, NEDD9, GRIK3, ARHGEF28, FRK, TNIP1, FABP3, CDC42BPB, ST6GALNAC2, MAP3K14, TRIP11, POF1B, CALR, RAPGEFL1, TINAGL1, RPL26, CELF2, ADD2, SLC2A2, IRAK4, GPA33, TMEM120B, TBC1D14, DOK4, NR3C1, FAM184A, EREG, ID3, LMO7, RPL24, MPRIP, TRANK1, MAPK1, BNC1, TPD52, ELF1, DEPDC7, XDH, VANGL1, KIAA1217, ARHGEF26, DAAM1, FOSL2, SLC7A3, ELL2, AMOTL2, CLDN1, TMPRSS13, GRN
Column: 41467_2023_41944_MOESM7_ESM.xlsx-cNMF-identified_AER_modules-Module_11
Caption: to AER cell identity across analyzed species (Fig. 1c, d; Supplementary Figs. 3 and **4**)  Supplementary Data 4

Genes (499): RPL14, PRKCSH, TMBIM6, PLK2, SLC25A17, UBE2E3, FERMT1, GLCCI1, HAO1, GPR85, RETREG1, LLGL2, ARRDC4, PFDN5, TBX3, IKZF2, CPXM1, LRTM1, FGF1, ERLEC1, STT3B, LRP4, SDF2L1, SLC15A2, NEBL, EPHA2, FIS1, TMCC3, PXDC1, EGR3, DKK1, ZDHHC12, APPBP2, ANAPC5, GATD1, AOPEP, PATJ, ABLIM1, RERE, GJB5, FJX1, FAM162A, TMED10, RASSF10, SLC16A12, RAB38, MAP3K1, POFUT2, CAPZA2, GPR87, PSMB1, CNKSR2, CD2AP, COL4A1, BAMBI, WWC2, SLC6A13, IGF2, CALHM2, NAPA, DCBLD1, PDIA3, SLC7A1, LYPD6, EIF3E, DLX3, RAB25, PLA2R1, CD81, ERP29, NPC2, SNX27, HSP90AB1, GCG, ITSN2, SH3RF1, STUB1, HBP1, LEF1, TCF7, EGFR, RTRAF, SP8, MXD4, SRMS, NAB1, OAZ1, BLMH, PLEKHG1, ERBB3, WNT7B, TP63, P2RY14, PDLIM1, ZNRF3, SFR1, TXNRD1, ENTREP1, VWA1, DCT, JAG2, PCBP2, ATP6V1G1, FGF4, SPRY2, CELSR2, SLC6A17, CCDC186, RAB5A, PARP8, LBH, SPRY1, TSPAN6, STX3, ARL4A, RIPK4, LNX1, INSIG2, FGF8, TRIM2, KCNK1, GALT, CLXN, ASPSCR1, PTPN14, SDC4, TSPAN13, FTO, ATP2B1, MTMR7, DNAJB9, PCSK1, MAP7, KLHL24, LUZP1, GTPBP2, COBLL1, PDCD4, KLF13, CD44, BCL2L11, ARRDC1, RBPMS, CCND2, CLCN3, KREMEN1, HAAO, RNF128, VGLL4, FRMD4B, HACE1, KDF1, PDIA6, MEMO1, TFAP2A, USP25, LAMP2, TM2D2, MBP, TIPARP, CANX, NPNT, RAP2B, ELAVL2, GID4, PDGFC, TGIF1, P4HA1, C1QTNF12, GASK1B, GNAS, NUP210, BAIAP2, SUSD4, TRIM29, PM20D1, METTL27, PPP1R16B, ARID5B, DOK5, CTSA, MOB3B, MAPRE2, DDOST, SMIM14, ABCG8, HIPK2, RPL13, TCEA3, SLC16A10, MAST4, DLX6, TXNDC12, MGST3, KIAA1549L, EPB41L4A, FRK, RPL3, KIAA1217, TPD52, TPBG, SNAP91, RB1CC1, SAR1B, COX7A2L, TPM1, ITM2B, FBXO40, SELENOF, RNF34, TPP1, BSG, UBN2, NDUFAF4, TMEM59L, BPGM, NAV2, EN1, NHERF1, PTPRF, TMEM82, TLN2, EIF3H, FOXN3, FGF3, NOTUM, KLHL32, MANF, EIF3F, CTSZ, GATA3, PURA, WNT4, STX5, EMX1, ITGA6, TMEM59, ITGA4, ISL2, CARNMT1, PCDH7, SSX2IP, TINAGL1, SARAF, SVOPL, KRTCAP3, PDK1, FAM20C, PIGT, GORASP2, RUNX1, TUSC3, MAF1, SH3D19, HYAL2, DCAF17, APCDD1, ADGRG1, HSPB1, CRACR2B, RBM7, PLEKHA2, PIK3IP1, RCSD1, NISCH, FZD6, WNT5A, SPR, MCOLN3, KHDRBS3, GJA1, COX4I1, GRM8, DLX5, ZNF385A, AMOTL1, NENF, MSX1, HSPG2, PARD6G, FZD10, RSPO2, NDFIP1, ACER2, CLTA, THOC7, GLTP, ASS1, GAD2, FRRS1, CA12, IRS1, PDIA4, HSP90B1, IER5, RBBP8, CAPSL, RPS3A, PIK3R1, CACNB3, KLHL13, CD151, KLF5, OGT, SUCLG2, PCSK5, FAT2, SATB2, PHLDA1, IGFBP5, MAN2A1, MPZL2, ARHGEF16, LYPD6B, IFI30, PLPP3, TUBB3, RIPPLY3, DONSON, RNPEP, SIVA1, CXCR5, ACAA2, RPL4, RCAN2, NACA, ABCG1, SOCS7, BACH2, PROM2, CACNA1B, ING4, TPRG1L, GALNT14, MYLIP, LAMB3, PTS, ARMC10, MOGS, IGSF9, CA2, OVOL1, SMAD7, CYB5R4, SP5, TMPRSS13, ATXN10, TENT5A, UNC5B, LRRTM1, TMEM165, PGAM1, IMP3, GSK3B, TMED2, CIB2, TXNDC17, SYTL1, CITED2, CHIC2, SERPINH1, SOX21, MLEC, PDGFA, DRD4, HOXC6, CALM2, ADAMTS5, TTC39A, SOX14, HAT1, ST14, SH3BGRL3, TNFRSF19, SACK1F, SLC39A14, TUBB6, ZFAND1, WNT3, SPTLC3, CTNNB1, FREM2, MAP2, NMNAT2, SPPL3, LRRC56, LMO7, ITGB5, ITGA3, FUT8, RAB15, CS, DLX2, HPGD, GALK1, PGLS, TUBA8, HSPA5, TSPAN3, GSG1, ADAMTS18, EFNA5, SMPD3, UBE2B, S100A11, TMEM94, RAB6A, TXNIP, GIPC1, ETV3, MEIS1, SMAP1, RPL6, HSPB8, SLC25A13, PGAP2, CYB5A, TFAP2D, TNKS2, IGFBP2, SATB1, SERINC5, LMAN2, HOXC9, TLE4, FKBP4, RFLNB, BIN2, PRDX4, LAMA5, GPI, SLITRK4, ZC3H14, BTRC, PERP, SLC7A11, HOXC13, MYCL, WLS, EMP1, TMEM184A, SP6, CELF2, AHCYL1, SSR2, SLC16A3, PPIB, CADM1, ARL4C, SDF4, PLIN3, COLEC12, PTN, UBALD2, PLXNA2, SNX5, FNDC3A, TIAM1, FLRT3, TLE5, SERINC3, RAPH1, SAMTOR, WNT10A, CASP6, NEDD4, WWC1, VLDLR, SIK3, DAG1, POLR1C, RRBP1, PKM, PPP2R2C, RTN4, EPCAM, ADIPOR1, SPO11, ACSL5, SLC1A3, REXO2, USE1, RPS16, KLF3, ABCA4, FAM114A2, AKIRIN2, EHD4, CAPG, MBTPS1, CTSB, RPL18A, MSX2, PRCP, LAMP1, AAMP, HACD1, ERP27, CDK18
Column: 41467_2023_41944_MOESM7_ESM.xlsx-cNMF-identified_AER_modules-Module_12
Caption: to AER cell identity across analyzed species (Fig. 1c, d; Supplementary Figs. 3 and **4**)  Supplementary Data 4

Genes (499): SLC25A5, UPK3A, TRIM50, SP6, TRAF3IP3, TMEM14A, PGLYRP2, GMIP, FAM107A, VGLL1, JUND, CAPZB, TMBIM1, AIFM3, SACK1F, BTG2, BNC1, WNT7B, DNASE1L3, MYO3B, SAT1, ARC, ASAP3, TFAP2C, OSTC, COL14A1, TTC39B, COL20A1, DST, SMDT1, RASGRP1, RBM47, FKBP1B, EPHA2, RPL19, CAVIN1, PHF24, ARHGAP1, SSR3, TOLLIP, DEF6, RHOU, KRT19, ITGB1, ATP1A1, SLC68A1, FAT2, P2RY4, DLX2, YWHAQ, GRAMD2B, TENT5B, TRAF3, MPC1, TRIB1, CDKN1B, GSN, SLC6A9, NFKBIE, SAMD12, PKP1, SACK1G, ATP2A3, RSL24D1, KLF5, RPL22L1, MAN1C1, MMP13, SEMA3A, FKBP9, CAV2, PHLDA2, CPZ, NECTIN1, ITGB3, F3, S100A10, EFHD2, FREM2, CPM, SLC6A7, MARK1, DBI, TGFA, PDE4B, DLX6, ZFP36L1, ECRG4, PIM3, DENND2C, VMP1, RFLNA, SEC61A1, KERA, ARPC1B, TMPRSS9, ENDOD1, VWA2, IL1B, PLCD3, MYBPH, EHD2, CORO2A, GPX8, SACK1C, RPL35, PARP12, CMKLR1, ITM2A, CISH, SERPINB5, WNT3A, CEBPD, MASP2, PCSK9, PXN, PLK2, F2RL1, EDN2, CAMKK1, BMP2, EEF1B2, ARHGAP27, SDC4, JAG2, EPHX1, HSPA8, KIAA1217, PGAP3, DUSP5, CTBS, RGS10, ATP5MC3, TWF2, LGALS3, LAMB2, COBLL1, MAP2K1, DAAM1, CLIC3, RERG, LAMB1, MCU, SUSD6, KRTCAP3, RREB1, IRF1, GDPD2, GRHL3, CAPN2, LNX1, IL1R2, APBB1IP, ANO1, MREG, ELOVL1, ACSS1, STC2, TP63, MYBPC3, FOSL2, ENTPD8, MAPK12, CA5B, STAT5B, SLC38A4, GPA33, ETNPPL, SERP1, LARP6, EPN3, ARHGAP25, VIL1, IFI35, SCEL, CTNND1, TNC, SLC11A1, MPZL2, ZNF706, TUBA1C, SOCS1, RNF149, KRT80, GDF10, SH3RF2, CD86, RAB27A, FGL2, OTOP2, ARHGEF16, ANKRD9, IGFBP1, LAMA5, MST1R, KCNE5, PLEKHG5, FABP3, PLK3, GRIP1, HOXC13, DAG1, DSP, FOSB, ALDOB, NPNT, EPCAM, IL11, UPP1, RPL38, AQP3, VIT, PNOC, ST14, VAPB, ELMO3, PLS3, RAB7B, WDR1, PTGFR, EPAS1, FAM110C, TPD52, RASSF6, PDGFA, AREG, PPIB, OTX1, MSX2, BICDL1, IFITM5, AADAC, SOWAHA, ERRFI1, STX11, TFAP2B, FKBP10, NEDD9, CAPG, SACK1B, FGFR2, AK2, CSRNP3, SPON1, BTF3L4, TBX1, LLGL2, CAVIN2, APLNR, MYH9, SHC1, IKZF2, DCN, CEBPG, DLK2, PTK2B, LMO7, SYTL5, MASP1, ARAP2, SPARC, TJP3, SOX13, STT3A, NPL, CAP1, NR4A1, TTC9, GPR87, MAT1A, ANXA11, CELSR2, NHSL3, DOCK8, RHOC, SDC1, F13B, FAM3B, CAPN3, EMX2, P4HB, AGXT2, NXPE3, ADRB2, MFAP2, IRF7, GPR37, BHLHE40, YBX3, SERPINF1, CLCA2, PDLIM5, COQ10B, XK, MMP28, ITGB6, RAC1, GADD45B, UNC5B, ZYX, CRHR2, CALU, LDLRAD4, GJB5, MGST3, ENDOU, PRKCD, OXTR, TEF, OSTF1, DLX5, P4HA3, CASP6, EN1, CD151, ADAMTS1, CIRBP, PRDM1, LYZ, XBP1, ATP8B1, SACK1H, PPP1R9A, RPS27, APLP2, ARRDC1, UGCG, DSG2, PRRG4, SMARCAD1, ATP5F1D, DLG3, TSPAN15, ACTN1, RPS14, PTPN14, VWA1, SEC61B, EFEMP1, HPGD, EGFR, KBTBD11, CNKSR1, FAM168B, IRS1, FBXW7, ITGA6, ATP2B4, ASS1, CAPN9, FERMT1, NOXO1, ABCB9, B2M, SLC20A1, SCAMP2, CEMIP, KDELR3, MAP7D2, CDH1, IGFBP2, IFIH1, PDLIM1, CAMK1, ADAMTSL5, TM9SF4, ARPC4, TXNRD1, PLEKHA6, IQGAP1, SLC2A1, EIF2S2, RPS6KA1, XKR9, GGT5, WNT10A, PABPC4, SRI, ALAS1, TJP2, SACK1A, HABP4, PRKAR1A, APP, ASPA, CD9, APCDD1, SYNGR2, JUP, EDAR, ARRDC2, TP73, PLPP2, ZC3H12B, GLCE, ZFP36L2, EREG, CHST2, SEMA3E, TFPI2, SSH2, SP7, MCUB, NHSL2, TINAGL1, PLIN2, PDCD10, CDC42SE1, RASSF8, GLO1, CRIP1, CLDN1, ANKRD6, STYK1, PDK4, TNFSF15, POF1B, PKP2, MMP1, GLUL, KCNK5, GPX3, PTPRF, AQP4, TRIM29, HNRNPA3, ARPC5, LAMB3, SLC25A3, SLC16A12, RPS6KA3, DLX3, ARHGDIB, LAMC1, CASKIN2, PTGER4, ITGA2, CSDC2, PTPN6, SEMA3D, TIFA, GDA, CELF2, DUSP1, LINGO2, PDP1, UNC5C, PTGES, PERP, ANO6, CHMP4C, PFN2, PTPRZ1, CAV1, EGR2, SRPX, CAPN1, TOB2, SNRPF, KLHL25, TESC, CAST, SLCO4C1, SRMS, GPC1, COL1A2, MPP4, ACTG1, RPL39, CHKA, CLDN3, MVP, GRAMD1C, DAPK2, LPAR3, HTRA1, COL1A1, STEAP3, SLC37A2, PTGS2, LAMA3, RAPGEFL1, PLA2G4F, MAP7, SMAD6, IFFO1, PCSK5, FGF16, TNS4, KRT222, ITGA3, LIPH, ST6GALNAC2, CREB3L1, TNIK, TNIP1, OTX2, MYL6, ATP13A4
Column: 41467_2023_41944_MOESM7_ESM.xlsx-cNMF-identified_AER_modules-Module_13
Caption: to AER cell identity across analyzed species (Fig. 1c, d; Supplementary Figs. 3 and **4**)  Supplementary Data 4

Paper: PMC10564727
